Paper: PMC7366189
Source: Rummagene, which extracts columns of genes from supplementary tables. Genes are given as human symbols even where the study used another organism, and not in the table's order.

Column: SCI2020-1047896.nxml--Type_of_DNA_methylation
Caption: of DNA methylation modifications, 5mC and 6mA, involve different enzymatic systems in mammals (see **Table 1**)  Enzymes involved in mammalian DNA methylationDNMTTET1MeCP2HemKALKBH1
Genes (7): ALKBH4, DNMT3A, DNMT3B, MBD1, MBD2, TET2, TET3
